Paper: PMC10989959 (part 1 of 2)
Source: Rummagene, which extracts columns of genes from supplementary tables. Genes are given as human symbols even where the study used another organism, and not in the table's order.

Column: IMT2-2-e127-s002.xlsx-Table_S1-Unnamed_1
Genes (1258): MCHR1, BMP5, HLA-G, SDC1, PGLYRP4, CBLB, GHRH, CALCB, ADRB1, PMCH, IFNA2, AVPR2, IL3, AVP, IFIH1, SEMA4C, HLA-B, HSP90AB1, PPARG, CCL15, PDIA3, QRFP, MC2R, CXCR2, IFITM1, KRAS, PSME3, CSPG5, VTN, LCN10, DEFB123, TYROBP, PRL, ROBO2, NRG3, CREB1, PTGER1, CNTF, CKLF, IL36B, MTNR1B, RASGRP1, INPP5D, LCN9, LEP, IL32, INSL3, INHBB, CRABP2, VEGFA, NODAL, TACR1, IL17F, DEFB125, TRIM27, CD28, PSMD1, TCHHL1, A2M, APOBEC3G, SEMA3D, NFKBIB, NTS, OASL, BPHL, TGFBR1, DKK1, PF4, NRTN, PAK2, CARD11, TNFRSF11B, IL13RA2, MMP12, HLA-DMA, S100P, TNFRSF1B, RNASEL, VEGFC, BDNF, ELANE, ISG20, ACVR1B, SDC2, GIP, PSMD14, ACTA1, PDGFA, FABP4, CSK, SYK, HLA-F, GDF10, IL1RAP, GCG, CALCR, MAPK3, EPPIN, MPO, SHC2, SEMA7A, S100A14, GPER1, KLRC4, RELB, PTX3, VIP, MX1, EIF2AK2, PRKCQ, HTN1, PSMD7, NOS1, ENG, ROBO3, PAK6, PIK3CB, PCSK2, MAPK14, FGR, DEFB106A, PDGFRA, AHNAK, CD1E, IKBKG, CCL19, IRF3, CALR, AMH, LGMN, VIM, OBP2A, APOBEC3C, IGF1R, IL17RE, PTH2R, HLA-A, IRF7, HLA-DQA1, IFNAR2, UCN, BCL3, TNFSF4, NPY, CMTM7, DES, BST2, DUOX1, TNF, RARG, HLA-E, SORT1, GH1, TNFRSF6B, PTK2B, CCR3, LCN1, TRAF3, LTB, CX3CR1, DEFA1B, DEFB107A, TNFRSF11A, STC1, EGFR, IFNGR2, DEFB116, S100A2, NRG1, AVPR1B, PTH2, THPO, CRLF1, GNRH2, INSL6, TAC1, MIF, RNASE2, OXTR, TAP2, TGFB2, RAC2, GDF6, CCL1, INHBC, ACKR4, NR5A2, PSMD11, CD4, C5AR1, CTSB, PLCG1, CCL16, HSPA2, RLN2, TNFRSF10B, PF4V1, GZMB, MASP1, LHCGR, HTR3E, CMTM5, TGFBR2, NFAT5, IL36R, CXCL14, HLA-DOB, FCGR3A, DEFB103B, BMPR1B, TNFSF15, INSR, SEMA6C, VAV1, IGF1, PLXNA1, RHOA, CD40, PSMD4, PLAU, IL12B, GNRH1, IL37, PTGER4, PLXND1, TNFSF13B, MUC5AC, LTBP4, GREM1, PENK, FAS, CRIPTO, KLRC1, CSF2RA, HTR1A, ECPAS, NGF, TLR2, GDF1, ULBP2, S100A7, GSK3B, RFXAP, CGB8, TIE1, DEFB105A, IFNA6, DEFB105B, CTLA4, AVPR1A, IL6R, SPP1, PSMC2, HTR3A, INSL5, UTS2, CXCR3, CXCR5, TNFRSF17, CCR5, FGF6, CMTM8, FASLG, TNFSF9, TNFRSF10C, IL22, HLA-DMB, IL10, SEMA4B, BMP7, CHIT1, GUCA2A, BPIFB1, CD74, S100A1, DEFB112, CLDN4, NAMPT, TYK2, GLP1R, DLL4, IL12RB1, DEFB104A, HLA-DRA, AGER, TGFA, PDGFRB, PLXNA2, IL1R2, S100A3, KIR3DL1, MSTN, PPY, PSMD5, CD247, IRF9, FGF1, ADIPOQ, TAP1, IL11, KIR3DL3, CCL11, EPO, CGB1, SH2D1B, OSTN, PTGDR, NPPB, CCL18, GRAP2, TLR7, CD86, GALR2, CRLF3, CCL24, FABP7, THRB, PAK4, HMOX1, IL15RA, TFR2, FGFR1, PIK3R5, CCL5, DEFB114, PLSCR1, GDF2, TRHR, DCK, IRF5, KLRD1, CX3CL1, PPARD, MLNR, CSF3, IL2RB, DEFB130A, ELN, RARA, BPIFB2, PAK5, PDGFD, IL15, NFKBIA, GHRHR, SCG2, KLRK1, TLR1, NPR3, IL31, TNFSF13, LTB4R, FCER1G, NOD1, DHX58, DEFB132, MAVS, C5, BMP1, PPP3CB, HLA-DRB5, TNFRSF1A, ERAP1, RAF1, RNASE3, NFATC3, SOS1, ITGB2, PPP3R1, PLCG2, GHRL, LTBP1, C8G, FABP5, TMSB4X, TAPBPL, VCAM1, CSH1, OAS1, NDP, PTPN6, DEFB1, FGF2, FABP2, PI3, PSMB8, CCR1, CCR7, FCGR3B, PCSK1, SEMA4D, EBI3, CCL14, CCR8, FGF3, BECN1, IGF2, VAV3, INS, TXK, GDF7, IL16, THBS1, ARAF, CYBB, TGFB1, NFATC4, BCL10, TLR4, AKT2, S100A8, FGF13, CXCL6, CYSLTR1, CXCL12, PIK3CG, ACVR1C, GRB2, RARB, KNG1, CD72, LACRT, DEFB103A, GNRHR, PSMD6, NR4A2, SFTPD, ESRRB, LTF, CHUK, NRP1, BMP2, INS-IGF2, RAET1L, ADAR, SEMA3F, JAK1, APOBEC3F, RXRG, GHR, AGT, CHGA, IFNB1, SDC3, IFNA17, PSMD3, APLN, LCP2, SEMA4F, CD40LG, CSF1, DEFB104B, CSH2, JUN, IL18R1, IL9R, PLXNA4, PGRMC2, CD14, APOH, CSRP1, CMTM2, CASP3, IFNA10, HAMP, LRP1, IFNA5, DEFA3, PSMC5, XCL2, MAP3K14, TMPRSS6, LTBR, HTR3C, TNFAIP3, LGR5, TNFSF8, F2R, CXCR1, DEFB136, BPI, XCL1, ITGAV, ANGPTL1, F2RL1, IL20RA, CD48, IFNGR1, ESR1, GRP, TRH, IL20, LBP, NR2F2, SH2D1A, RLN1, CCL8, NFKBIE, STING1, IFNE, C3AR1, CRH, CCNA2, CD1C, TSHB, TLR8, MALT1, CNTFR, IL17D, GRN, BPIFA3, TGFBR3, IL10RB, BLNK, IL2RA, HSPA6, RFX5, ESRRG, GDF3, CCL22, BMPR1A, MLN, LGR4, FURIN, BTC, TUBB3, IL27RA, HLA-C, DEFB108B, IL18, UCN3, NGFR, EPGN, AGTR2, TNFRSF21, GREM2, S100B, NPFF, DEFB110, APOD, RORC, FOS, TGFB3, AZGP1, HRAS, ADCYAP1R1, FGFR3, EED, DEFB119, CST4, SEMA6A, CMTM1, MMP9, PDGFB, CTSE, IFNA16, LAT, PTGDS, OSM, RAC1, SPAG11B, FSHR, IFNAR1, HLA-DQA2, CBL, CD3G, IL2, ANGPT4, IL25, CCL3, NMB, LTB4R2, EPOR, FCN2, CLEC4M, FGF22, VGF, AQP9, TK2, NR2E1, LCN2, GH2, SHC3, KCNH2, INSL4, NCR1, PTH, SDC4, DEFB113, CAMP, ZAP70, CSF2RB, FGF20, TNFRSF19, SEMA4A, IFNW1, HLA-DQB1, ZYX, SOS2, HDGF, LEAP2, IL17RD, JUND, DDX17, IFNA4, DEFA1, OGFR, PLXNB1, IL12RB2, UCN2, IL36A, INHBE, WNT5A, NDRG1, ADRB2, GDF5, RABEP2, TFRC, FGFR2, CGA, RXRB, PTHLH, ARG2, AKT1, GNLY, GBP2, CXCL9, RASGRP3, RXFP1, SSTR1, NFYC, RBP1, SERPINA3, ALB, NR1I2, DUOX2, ITK, CXCL8, IL31RA, IFNG, CXCR6, PAK3, MR1, POMC, IFNL3, C5AR2, SCT, HTR3B, APLNR, MBL2, FGA, TSHR, SEMG1, ISG15, PTGER3, NR3C2, GDF9, DEFB121, CCRL2, TSLP, BIRC5, CDH1, KIR2DL3, SLC10A2, TNFRSF10A, RBP2, NPR1, FLT1, OXT, LYN, PSMC6, RAET1E, NR1H4, KDR, PLAUR, DEFB134, IL27, FGF21, CCL2, FABP3, KLRC3, CCL4, S1PR1, ANGPTL4, PSMC4, CACYBP, PRKCA, TCF7L2, CSF1R, BMP8A, ESRRA, PSMD2, AGRP, TNFSF18, DEFB124, GPHA2, CR2, IL13RA1, CD79B, PRLR, PLXNC1, ACTG1, LMBR1L, CRHR2, CGB7, RFXANK, ORM1, IL36G, IFNK, HLA-DRB1, HLA-DPB1, OLR1, SERPIND1, RAET1G, HSPA1L, TPM2, CGB5, PGF, TRPC4AP, CMTM4, CDNF, IFNL2, CD1B, HTN3, SEMA4G, NLRX1, IRF1, BRAF, NR1D1, HTR3D, FSHB, PTGS2, S100A11, AGTR1, KIR2DL4, CSF2, CTSG, CXCL3, JAG1, ICOS, CSF3R, AMHR2, PLTP, EDNRA, GAL, IL18RAP, S100A10, HRG, PRKCG, RXFP3, IL17RC, FGF18, RETN, IL11RA, CD3D, DEFA5, TMSB10, CMTM3, LOC102723407, ADM, SFTPA1, NFKB1, BMPR2, TPT1, BID, PSMD13, DAXX, CALCRL, PTK2, DEFB135, NR2F1, IL21R, CD22, PLXNB3, MUC4, MASP2, CYSLTR2, SLIT1, ICAM1, PRLHR, PDK1, IL26, RORA, PNOC, NCK2, RXFP2, PROCR, LEPR, IL34, CIITA, CHGB, SAA1, LCN8, JAK2, NTF4, KITLG, NRG2, SP1, BPIFA1, IL1RN, MC3R, LCK, PTGER2, FGFRL1, IFNA14, PSMD10, IFNA13, CDK4, IL33R, CMA1, AP3B1, NCK1, CCL17, SLIT2, PROK2, ESR2, NR4A1, SOD1, LGR6, HSPA8, CD8B, FPR2, HDAC1, PROC, OPRL1, FGF17, DEFB128, KL, INHA, DEFB107B, BPIFA2, IGLL5, RBP5, GDF15, NFKBIZ, CXCL1, SEMA3E, IL5, HBEGF, RELA, RAC3, APOM, CCK, TNC, IAPP, SEMA5A, CCL27, IL22RA2, DCD, PAEP, NFATC2, LTBP2, OPRM1, ARRB1, TNFRSF14, ACKR2, RIGI, ADIPOR1, IL19, SLC40A1, ADM2, IFNA7, CLCF1, STAT1, SEMA5B, MICA, JAG2, PRLH, FGF19, EDNRB, LIF, EDN2, SEMA6D, LALBA, CER1, DEFB129, NR1H3, AMELX, DMBT1, OBP2B, FGF7, UNC93B1, HSPA1B, OSMR, PSMC1, MC4R, IL4, GCGR, EDN3, EREG, CYLD, DEFB118, WFIKKN1, SHC1, IL2RG, CCL28, IFNL1, PGLYRP3, BMP4, TLR3, FGF14, MCHR2, S100A9, ARTN, UTS2B, S100A6, IL7R, IL20RB, RNASE7, IL33, FLT3LG, ANXA6, TNFRSF13B, CTSL, CXCL2, SPAG11A, TEC, MANF, NR5A1, NOS2, TNFRSF8, CD1A, TG, NOX4, DEFB131A, PLA2G2A, IL10RA, PSME1, SLPI, UBXN1, GPI, S100A7A, FGF4, CD8A, MAP2K2, ANGPT1, PTH1R, CXCL13, PPP3R2, DEFA4, FLT3, MC1R, CCR10, DEFB106B, PRF1, CXCL16, CCL7, NR1I3, CDC42, S1PR2, PSME2, HNF4A, CD19, CCR9, PGLYRP1, PIK3CD, ULBP1, BMP15, MICB, CCL21, FGFR4, FLT4, PIK3R3, ESM1, HJV, NR6A1, CRP, PTPRC, CBLC, PPARA, TYMP, LCN6, NRP2, PPIA, DEFB126, ITGAL, TNFRSF12A, GPHB5, NR1D2, GDNF, SEMA3B, THRA, IL6ST, INHBA, IL17RB, ACVR2B, CMTM6, ADIPOR2, LPA, PDIA2, CD81, PLAAT4, CXCL10, PRKCB, PSMD8, AREG, IL3RA, CD1D, FGF9, FABP6, PTGDR2, RORB, BPIFB4, ICAM2, NRAS, ACKR3, VAV2, VEGFB, PLXNB2, APOBEC3A, IFNA1, IFNA21, PDGFC, TNFRSF10D, GFAP, TNFRSF13C, SULT2A1, KIR2DL1, OPRK1, FGF11, BMP3, CAT, PIK3R2, CD209, IFNLR1, PGR, GAST, IFNA8, TRIM22, CTSS, MPL, HLA-DOA, BMP10, STAT3, IL17B, CCL4L1, GDF11, ACVRL1, CCR4, SST, PYY, BPIFB6, NPPA, AZU1, PAK1, FGF23, HMGB1, CANX, NRG4, PLXNA3, FGF12, SSTR2, KLRC2, NR2C2, TBK1, TNFRSF18, TANK, S100A12, ADA2, NMBR, S100A16, CCR6, FGF10, IREB2, GNAI1, ELAVL1, MTNR1A, AKT3, CXCL5, XCR1, NTF3, IKBKE, TNFSF12, APOBEC3H, COLEC10, IL23R, SLC11A1, IFI30, ADRM1, TNFRSF9, IL17RA, MAPT, RLN3, NFATC1, RBP4, HLA-DPA1, FCGR2B, ANGPTL3, LIFR, SLC22A17, CCN2, NOX5, SSTR5, FGF8, GALP, DEFA6, IL23A, PRDX1, STC2, NUDT6, SRC, PML, SEMA3A, CTF1, PTN, AR, NFYB, SFTPA2, SEMA3G, NEO1, FPR1, MAPK1, NFYA, NCR2, VEGFD, GHSR, AMBN, NR3C1, SH3BP2, LHB, OPRD1, S100A13, TEK, PPBP, MAPK8, IKBKB, SCTR, FGF5, CORT, ACKR1, CETP, EGF, MAP2K1, ORM2, GLP2R, LTA, TNFSF11, IL17C, CXCL11, HFE, NOD2, HSP90AA1, HCST, DEFB4A, CCL23, NOX1, VIPR1, TAPBP, EDN1, FCGRT, IL7, CD244, MET, PSMC3, DEFB115, CCL13, BTK, IL24, TNFSF10, LCN15, LEFTY1, IL4R, RXRA, ACVR2A, DEFB127, LCN12, VIPR2, BMP8B, TNFRSF4, NR0B2, SOCS1, HGF, IL22RA1, IL6, PPP3CA, ANOS1, PRTN3, IL1R1, IDO1, NR0B1, LEFTY2, NCOR2, FYN, HCK, TXLNA, MX2, RSAD2, HSPA4, SEMA6B, GALR3, CALCA, CXCR4, LTBP3, IL12A, NPPC, LILRB3, IL38, SEMA3C, SHC4, GRK2, NOX3, TNFRSF25, PTPN11, NCR3, CCL25, PTAFR, ROBO1, DEFB4B, FGF16, IL1B, LYZ, BMP6, NEDD4, CD3E, VDR, TKFC, B2M, ACO1, ILK, NR1H2, CRHR1, C3, MAP3K8, CD79A, CD70, PRDX2, NR2F6, ECD, LIMS1, IL13, KLKB1, CCL3L3, GIPR, KIR3DL2, IL1A, PIK3CA, IL9, CCL26, SOCS3, TRIM5, PIK3R1, CCL20, PDCD1, TNFSF14, IL5RA, HSPA1A, ANGPTL2, ULBP3, HSPA5, ZC3HAV1, PDYN, IL36RN, IGF2R, MDK, PPP3CC, IL17A, CRLF2, IL21

Column: IMT2-2-e127-s002.xlsx-Table_S2-Unnamed_1
Genes (1111): RXRA, MPO, NFATC4, SEMA3B, TNFRSF11B, FGFR1, PTPN11, MBL2, IL27, FGFR4, NRTN, CD22, C5, NR0B2, LTB4R2, THBS1, SDC3, JAK1, IL17C, APLN, A2M, CTSB, EGFR, LTBR, TSHB, LCN10, HCK, CDC42, PSMD4, PLAU, LAT, PGR, CGA, ACKR3, JAG1, DDX17, RASGRP3, PTPRC, IFNA7, EREG, CX3CL1, CMTM5, IL17RA, NCR3, GRAP2, DUOX1, NPR1, HLA-B, PSMB8, HSPA5, SDC1, NFYB, HAMP, DEFB132, MAP3K8, CCL7, LTB4R, BID, DEFB105B, FGF2, LGR4, PSMD11, HTR3C, FGF12, NPY, CTLA4, ANOS1, PDCD1, NR1H3, PML, SRC, FCN2, AKT3, CTSG, LCP2, CXCL10, CKLF, SFTPA2, CCL14, NRP1, PRLHR, SCTR, MAP3K14, ANGPTL2, CASP3, GDF5, PNOC, PPP3R1, NR2F1, OAS1, CCL18, HTN1, NFATC3, DAXX, IL19, MMP12, PSMC2, TNFRSF10B, ERAP1, TYROBP, HLA-DQA2, BLNK, BIRC5, TGFBR2, CAT, ROBO3, GDF2, TNFAIP3, C8G, HJV, DEFB105A, PSMD6, APOBEC3C, IFNGR1, PSMD5, S100A12, CCL25, IGF2, ACKR2, SOCS1, HLA-DRB1, IL13, TK2, NAMPT, BPHL, CTSE, AMH, FGF17, CBLC, CD209, JUN, IFNA17, ADIPOR1, CD40, ARG2, PI3, BMP15, HMOX1, CSH1, SHC1, TNFRSF1A, GPER1, ECD, PAK5, BCL10, PSMC5, GPHA2, OPRM1, PLCG2, PTGER1, S100B, RORB, FCGR3B, CCL8, KIR3DL1, MCHR1, PTGDS, HRAS, SERPIND1, OSMR, ACVR1B, SDC2, FGF16, POMC, PIK3R2, ILK, CD1A, PLAUR, TNFRSF21, NLRX1, CMA1, CXCR6, TGFB3, GDF3, NTF4, DEFB113, BMP10, MASP2, C5AR1, FGF18, RLN1, DEFB4A, MMP9, DEFB106A, INS-IGF2, ISG15, LTBP4, CD48, S100A14, IL5RA, IL11RA, BMP8A, DEFB108B, RARB, MC1R, RASGRP1, VEGFA, IL7R, CER1, GCGR, PAK2, DEFB118, KL, NR1I3, IFNAR2, CD3E, CBL, BRAF, RSAD2, FCGRT, TFRC, FGF4, IL1RN, PSME1, IL27RA, PDIA3, PPP3CC, PROCR, BMP1, BMP5, PTH2, AMELX, TGFB2, CNTF, CD244, CSF2RA, VCAM1, IL10RA, INHBC, CXCL12, PGLYRP1, PSMD3, IL17F, HLA-DPB1, PRDX2, AMBN, GUCA2A, PTH1R, IFNL1, SOS1, GRB2, TNFRSF13B, MAPK3, RARG, INSL3, PLCG1, EDN1, CALCRL, ITGB2, PLXNC1, NGF, PDGFC, S100A1, CD79B, DEFB127, ESR1, BMP4, CRH, FCER1G, RELB, EPPIN, LYN, TLR3, INHBB, ORM1, CD1C, CD8A, PSMC1, GNRH1, CCR8, PDGFA, GHRHR, IRF7, SLC40A1, DEFB123, IL1B, TNFRSF4, GNAI1, IL4R, IL5, SEMA4D, IL7, CMTM7, FGF5, IL2RG, PPP3CB, DEFB134, NFATC1, PSMD13, IFNB1, IL17RD, NOX4, RBP1, IRF5, PTGDR2, PSMD10, RNASE7, FSHR, CST4, CD3D, RAC3, ANGPTL1, ACTG1, INHA, GHRH, LTBP1, INSL6, GALP, S100A11, IL2RA, RBP2, NMB, CD86, ACVR2B, TNFRSF6B, IFNGR2, CSH2, APOH, NTF3, PLXNB3, LGR5, SFTPA1, IREB2, PMCH, IL22RA2, NPR3, LCN12, CD8B, FGF23, GDF11, TNFRSF19, GLP2R, IFNA4, CRHR2, LOC102723407, KIR3DL2, NCR2, DEFB115, LCN8, TEK, MX1, BCL3, DEFB112, NPPA, GNRH2, NR1I2, HLA-E, PTK2, ESM1, PSME2, FGF19, PTPN6, CCN2, GHR, PSMC6, ESR2, CCL3L3, RIGI, APOBEC3F, MUC4, CCR7, IL13RA1, LBP, PSMD8, IL20, ADM2, DEFB129, PDGFD, DEFB103B, CXCL6, IFNW1, SPP1, ANGPT4, IL36B, CBLB, CCL27, MPL, IL32, ANXA6, NR3C1, NR2C2, TG, ACVR1C, DEFB128, PIK3CB, RORA, CSF3, CCNA2, LTBP2, ENG, B2M, CCL21, NFKB1, IFNA16, NFKBIA, MAPK1, FGF6, INHBA, AKT1, SEMA3F, HDGF, PRKCQ, HSPA6, LTBP3, FABP2, IL22, BTK, OXTR, HLA-DPA1, CD72, NRG1, PRKCG, RAET1E, HLA-DQB1, CETP, TAP1, PDYN, TNF, CD81, AVPR2, CCR9, IGF2R, CCR3, LIF, GREM1, CD28, PTGDR, CSF2, SHC2, AR, CXCR5, ICAM2, TEC, ACKR4, CD19, IL18RAP, ULBP2, SP1, KDR, BST2, PIK3CG, CCL26, FLT1, APLNR, TNFRSF11A, ITGAV, HLA-F, SHC3, ARAF, IL21R, SCT, PLXND1, CXCL16, IL17RB, APOM, CCL24, IGF1, CHGA, MAP2K2, IL26, FGR, IL13RA2, SST, RLN2, KLKB1, MC4R, DEFB107B, RFXANK, IL23R, DEFB103A, DEFB104A, FGF22, GNRHR, GFAP, EIF2AK2, VAV1, PPY, CYSLTR1, ADCYAP1R1, BMPR1A, MICB, AGT, INSL5, PIK3R1, RAF1, ADIPOR2, APOBEC3G, AGTR2, NEO1, NOS2, LCN15, IL3RA, DEFA3, FGF14, HLA-DMA, TNFRSF14, PSMD14, GDF7, RXRB, FGF9, FGF7, SAA1, LCN2, S100A6, BMP8B, AGRP, RAC2, STAT3, TGFBR1, PPARG, BTC, DEFB4B, PIK3R5, MASP1, PSMD1, CD70, CTF1, PLSCR1, S100A3, CXCL9, DLL4, CCR6, PTH2R, JAK2, CRLF1, CCL5, LTA, BMP7, NFYC, NR4A2, CXCL2, TNFRSF12A, AVPR1A, IL31RA, FOS, RAET1G, PLXNA3, BPIFB1, HSPA4, CALCA, NR2F2, HSP90AA1, ADRB1, LIMS1, CCL28, CRP, OGFR, SEMA3A, AP3B1, IL1A, NFYA, CSF3R, ESRRB, HBEGF, HFE, FCGR2B, BPIFA1, FABP3, BMPR1B, ACVRL1, EPGN, EDNRB, CSF1R, NRG4, EPO, DEFB125, VAV3, PLA2G2A, CRHR1, ITK, IFNA10, ALB, IL23A, CMTM2, IFNL2, CALCB, DEFB121, AGER, PTH, UTS2, CXCL14, DEFB110, IFI30, IL21, PTGS2, TNFSF13B, PRF1, IDO1, IL17RC, DEFB119, ISG20, GZMB, DEFB106B, TNFRSF18, FABP6, APOD, ICOS, CXCR3, FGF20, NOS1, CHUK, GRP, CD3G, RNASE2, PTAFR, IL20RB, PDGFB, CYSLTR2, EBI3, SCG2, S100A2, IL6ST, TYK2, CCL22, CHGB, CCL17, DMBT1, MC3R, IL17D, IL38, PROC, PENK, KLRD1, IL20RA, IL1RAP, IL12B, HTR1A, CYBB, DEFB135, BPIFA3, ESRRG, CSRP1, CCL4, CCL13, FSHB, LRP1, CSF2RB, EPOR, MAP2K1, IFNA2, NODAL, UCN2, IL17RE, KIR2DL4, CCK, IL24, LACRT, CR2, EDN3, CSK, NTS, HGF, DUOX2, TAP2, NR6A1, TNFRSF17, CMTM1, GH2, F2RL1, NGFR, SH3BP2, FPR2, MET, S100A10, FGF3, HNF4A, CXCL13, OXT, RAC1, CORT, DEFA5, LGR6, CSF1, S1PR1, IKBKG, MTNR1A, KITLG, DEFB116, IRF3, PRLR, ADRM1, IRF1, PLTP, MAPK14, LPA, HSPA8, DEFB124, CDK4, MCHR2, FAS, INHBE, THRA, EDN2, IKBKE, IL6, GAL, CXCL11, NOD2, OLR1, CD40LG, FURIN, PPARA, CCL3, CCL11, PAK6, HLA-DRA, THRB, IL15, DEFB1, ELAVL1, FGFR3, C3, NR0B1, ACKR1, AHNAK, CDNF, GHRL, IL1R1, IFNA6, LEFTY1, INSL4, BMP6, CXCL1, VIPR1, IRF9, FGF8, INS, ROBO2, FGA, HLA-DMB, TLR7, TGFB1, KNG1, FGFR2, PGLYRP3, GALR2, AVP, FLT4, CCL23, PRKCB, HSPA1L, CCR4, TRHR, LHB, FGF1, TNFSF14, TFR2, CDH1, IFNA14, IKBKB, BMPR2, HLA-DOA, HDAC1, FABP7, ARTN, PSMD7, LIFR, RXFP2, CCL15, HSPA2, OPRL1, IFNE, NR1D1, PCSK1, RXRG, ANGPTL4, NR1H4, DEFB107A, EDNRA, CREB1, GDF9, TNFSF11, DEFB126, IL9R, CGB5, IFNAR1, IAPP, TNFSF13, IL31, LEP, IL2RB, FPR1, CCR1, CGB8, PSMC3, PAK1, NR3C2, CIITA, NCK2, LCN1, AKT2, PSMD2, BDNF, MUC5AC, ACO1, CCL4L1, HLA-DRB5, FGF10, ELN, APOBEC3A, RARA, CXCL5, INSR, FYN, ADIPOQ, FCGR3A, IFNK, PTGER4, GNLY, FABP4, ECPAS, IL11, TANK, MAPT, CD79A, BMP2, LEFTY2, CD74, S100A13, CX3CR1, TNFRSF10A, CCL1, CALCR, ADRB2, AVPR1B, ESRRA, CCL2, CYLD, IL2, CANX, GBP2, MAPK8, HLA-C, HLA-DOB, IFNLR1, NPPC, PTK2B, HLA-A, NCR1, AQP9, SYK, IL36RN, IL9, CCRL2, BPI, TBK1, DEFB131A, ELANE, NR1H2, KLRC2, CD1B, GDF6, DEFB104B, PSME3, KRAS, CMTM6, HCST, CD247, PYY, CD4, GDNF, AZU1, PF4, IL12RB1, PSMC4, F2R, PIK3CD, ULBP1, TNFSF4, IL15RA, VEGFD, IFNL3, CD1E, TNFRSF8, RXFP1, PRLH, PGF, SORT1, MX2, AGTR1, PPP3CA, INPP5D, UCN, HTR3B, HLA-G, PLXNA1, TNFRSF10D, PPARD, TLR4, FASLG, EED, NOD1, FLT3, DEFB114, ITGAL, TRH, TLR2, TKFC, SEMA6D, HLA-DQA1, CMTM3, PLXNA4, TNFRSF25, CCL20, MALT1, IL17B, ARRB1, STAT1, ROBO1, DHX58, IL34, IL22RA1, IL18, IFIH1, SEMA5A, TNFRSF1B, IFNG, DES, AREG, TLR1, GDF15, LCN9, CXCR4, OPRD1, FGF21, NCOR2, GLP1R, IL36A, CXCL8, CGB7, GIP, IFNA5, DEFA1, PTN, IL10RB, TLR8, TXK, HSPA1A, CCR5, GCG, IL18R1, NFATC2, LEPR, NR4A1, DKK1, PTGER2, LCN6, ANGPTL3, LTF, IL36R, PLXNB1, FABP5, CALR, CD14, TAC1, ADA2, HSPA1B, HRG, PF4V1, OASL, IFNA8, PRL, CTSS, MAVS, LILRB3, RHOA, DEFA1B, CCL16, PIK3R3, STING1, PTGER3, PAK3, XCL1, IFNA13, IL4, RBP4, NFKBIZ, PPIA, KIR3DL3, ADM, PRKCA, IFNA21, IL1R2, GHSR, CRLF3, GH1, PLXNA2, CNTFR, IL12RB2, FLT3LG, SEMA4A, KLRC1, SFTPD, BPIFA2, CXCR2, LTB, ANGPT1, GRK2, ADAR, NFKBIB, MSTN, VAV2, NCK1, TNFRSF13C, TNFRSF9, HSP90AB1, IFNA1, CAMP, CLEC4M, EGF, GPHB5, CTSL, VIP, CSPG5, CXCR1, IGLL5, NOX1, IL33R, GIPR, MDK, NPPB, RFX5, SLC11A1, SDC4, NRG2, XCL2, NR5A1, PDGFRB, RELA, TPM2, HMGB1, LCK, NPFF, NFAT5, OPRK1, MANF, TNFSF12, NEDD4, ICAM1, PAK4, DEFA4, SHC4, MICA, IFITM1, RETN, IL10, CARD11, MLN, PPP3R2, IL17A, LHCGR, ACTA1, S100A9, AMHR2, IGF1R, RORC, KLRC4, KIR2DL1, LGMN, NRAS, KIR2DL3, CACYBP, SEMA5B, FGF11, DEFA6, BECN1, CCL19, CLCF1, IL6R, GRN, PAEP, IL33, MTNR1B, PLXNB2, CRABP2, OSM, BPIFB4, COLEC10, S100A8, LYZ, ACVR2A, JUND, PRDX1, GSK3B, IL3, RNASEL, CXCL3, PDGFRA, HTR3A, C3AR1, PTHLH, GAST, SOCS3, MC2R, FGF13, IL36G, CD1D, NRP2, CRLF2, PIK3CA, NFKBIE, NRG3, CHIT1, TNFRSF10C, IL12A, S100A7, NOX3, CCR10, KLRK1, RLN3, IL37
